Source: Rummagene, which extracts columns of genes from supplementary tables. Genes are given as human symbols even where the study used another organism, and not in the table's order.

Genes (7): CD163, CD86, GAPDH, IL10, IL6, MRC1, VEGFA
Column: fimmu-12-707784.nxml--Gene
Caption: using 2-ΔΔCt method. Primer sequences for each gene analyzed by RT-qPCR are shown in **Table 1**  The primer sequences for each gene analyzed by qRT-PCRForward (5’→3’)CD86iNOSIL-6IL-1βTNF-αARG-1CD163CD206IL-10VEGFAGAPDH

Paper: PMC8329654
